Paper: PMC10500041
Source: Rummagene, which extracts columns of genes from supplementary tables. Genes are given as human symbols even where the study used another organism, and not in the table's order.

Column: v319.xml-Table_1-Gene
Genes (14): CACNA1C CLCN3 DCC DLGAP2 GABBR2 GPM6A GRIN2A GRM1 LRRC4B MAPK3 NLGN4X PAK6 PTPRD SNAP91

Column: v319.xml-Table_2-Gene
Genes (10): CACNA1G CUL1 GRIA3 GRIN2A HERC1 RB1CC1 SETD1A SP4 TRIO XPO7
